Gene lists read by software from the paper's tables and supplementary files (Rummagene). Names were converted to human gene symbols, whatever the organism studied; row order is not kept.

Genes (12): SRSF2 EZH2 TET2 IDH2 ASXL1 JAK2 DNMT3A MPL IDH1 CALR U2AF1 SF3B1
Column: cancers-16-04114.nxml-Table_3-Gene

Paper: PMC11640741
